Source: Rummagene, which extracts columns of genes from supplementary tables. Genes are given as human symbols even where the study used another organism, and not in the table's order.

Genes (6): C2, C3, C4A, C5, C6, C7
Column: sciadv.ado3179_sm.pdf-6-C1; sciadv.ado3179_sm.pdf-6-Unnamed_0; sciadv.ado3179_sm.pdf-6-C1_1; sciadv.ado3179_sm.pdf-6-Unnamed_3; sciadv.ado3179_sm.pdf-7-C1; and 11 more

Paper: PMC11135386
